Paper: PMC4180102
Source: Rummagene, which extracts columns of genes from supplementary tables. Genes are given as human symbols even where the study used another organism, and not in the table's order.

Column: v1.xml-Table_1-Gene_name
Genes (7): UVRAG, PIK3C3, NRBF2, PIK3R4, HSPA9, ATG14, BECN1
